Paper: PMC4046827
Gene lists read by software from the paper's tables and supplementary files (Rummagene). Names were converted to human gene symbols, whatever the organism studied; row order is not kept.

Column: 12864_2013_Article_5535.pdf-11-Gene
Genes (10): HIF1A, HSP90AB1, GPX1, MTOR, ACTB, CAT, NDUFS1, HSPA1A, RPL13, PSMC2

Column: 12864_2013_5535_MOESM2_ESM.xlsx-A_Low_O2_50_reads_sorted-Blast_Hit_Gene_Name
Caption: (19°C group), 58.0% were annotated with a Blastx cut-off of 10-6 (Additional file 1A). **2**  Additional file 2: Most abundant gene transcripts in liver of Atlantic salmon A) kept at normal oxygen saturation level or B) exposed to low oxygen saturation stress. Based on data obtained from two normalized cDNA libraries and sorted by contig length. Only contigs consisting of 50 or more reads were included in IPA pathway analysis. (XLSX 431 KB)
Genes (675): ETNK1, SESN2, NUDT5, COQ9, MTARC1, BKGD, EPHX1, PROS1, MMP10, FBLL1, CES2, PDYN, SKIC8, GSTT2, OXCT1, HARS2, ACADS, SAT1, PGPEP1, TMEM147, CPN1, SERPINB1, FAHD2A, BAMBI, GEMIN6, ARHGAP1, ADIPOQ, MDH2, KDELR1, DHRS13, FYB1, CKB, COPS6, EVA1C, MAGEL2, NACA, TXNL1, PSMD5, MAPRE2, ZFAND5, CRMP1, UGP2, MACROD2, PRTFDC1, C1S, CLEC10A, AGXT2, IDI2, COMTD1, APEX2, GCH1, CYP2E1, CHCHD3, UQCRFS1, PGBD1, ELOVL4, IVD, TOMM40, TMED4, NDUFB9, EMC8, SSU72, GLRX, FBLN7, RBP7, EIF5, MRPL24, AHSG, CAPNS1, LDHB, GLYCTK, UPP1, TSPAN9, GNMT, HSD17B7, GAD1, ENTPD1, EPRS1, EMC2, AASS, PCYT1B, MIOX, NDRG1, CAV2, PLAAT2, SERPINA10, PAICS, SMN1, AACS, RPSA, PABPC1, BCKDHA, COX7A2, LIPH, CDK2AP1, SLC6A11, EEF1G, ELOVL1, SELENOF, GPX5, TPMT, SULT1A4, TFCP2L1, DHRS9, YWHAB, MXRA8, GCDH, MLF1, SMOC1, PRKACA, NIFK, GLOD4, PPP1CC, FGFR3, HABP4, LCP2, CSNK2A2, C1QL4, SOST, UCP2, IGF1, PRKAB2, CHCHD10, PRF1, ANKRD46, FABP3, TGFBI, MT-ND5, SURF4, FAM110A, TDO2, EEF2, SCARB1, GOLM2, GAS1, SEC11A, IMP4, F11, RPL15, SCP2D1, BNIP3L, NLRC3, TAT, RPLP0, HLA-A, GZMK, BTN3A3, HMGB2, ANXA11, FLRT3, ZP3, CD209, WBP2, ADH5, C2, MS4A15, HSP90B1, AUH, C1QL3, GPD1L, CCND2, ITIH3, RXRA, FABP2, RNF121, ABHD12B, ENO1, NIPSNAP2, CDA, AEBP1, SLC30A7, AKR1A1, SLC51A, ZNF430, UPB1, SSR2, C4B, NAMPT, NR2C2, HINT2, INHBC, CAPN1, SLC37A4, DDIT4, STOML1, SND1, MYDGF, PHYH, CD302, LIMA1, RTN1, CD82, SHMT1, KCNC1, EIF3I, AKR1B15, CASP7, CNTN1, HNMT, PSMA7, CACYBP, RPL5, BTF3, PRDX6, ATRAID, TMEM254, ALDOA, DCUN1D1, RBKS, SEC61A2, TRAPPC5, ACOX2, SDHD, AQP7, RAC2, ATP5F1B, CYP2U1, CD74, FSTL1, CGNL1, RPL7, CALM1, MRPS18B, CYP2J2, LGALS12, HNRNPA0, RGN, MS4A8, SOD2, DPY19L1, TSPAN1, SOAT2, PDIA3, ETFA, PDCL3, SIAE, CLDN1, DLL3, CXCL14, C1QTNF3, CMC1, TSPY2, ZBED8, CYP2R1, P2RX1, PPIE, A1CF, F10, HSD17B13, ENDOD1, TALDO1, SLC25A20, PSMB11, ITLN1, AHCY, IL6R, LSS, MYL6B, TRNAU1AP, PLA2G12A, CHAD, IFIT1B, ALDH3A2, CBR1, KYNU, PSME1, PPP1R3B, VPS37A, ACOT1, CRP, TMEM229B, FPGS, PPDPF, TIMP3, RAP1B, GART, KLF10, MRPL23, PPT1, G0S2, CTNNBL1, LYG1, BRD3, EIF3L, APOE, DDO, MT-ND2, TOMM7, CYP4F2, ABHD14B, DNAJA2, NSA2, ATG101, TPK1, TIMM17A, RPL4, PLPPR1, SNTA1, LRRC40, SQSTM1, CYP3A5, TRARG1, C6orf89, VDAC3, PAFAH2, KHK, MS4A12, PSMC4, SDCBP, IGFBP1, LRMDA, BCCIP, ATP6V0C, CST2, CCT8, ACTR6, NDUFS3, RTN2, AWAT1, CD5L, EIF6, CREB3, PPIC, GIMAP1, IPMK, BRK1, HHIPL2, PRDX1, GAPDHS, SCHIP1, ANKRD9, MGST2, MIEN1, GLA, EMC1, CPQ, ARF6, NDUFB10, MYL5, MCM6, SORD, RPS3A, LMAN2, HAL, SLC2A11, ELMOD2, HYOU1, PSMA1, VCP, METAP2, MMP19, SLC22A3, ACBD7, HNF1A, FTMT, PSMD4, RIDA, PROC, GRPEL1, GLT8D2, TMED3, DIRAS2, TMT1A, EIF3H, CAMK1D, CP, TAF10, CLVS1, TKTL2, GCAT, KCNAB1, ACMSD, DDTL, ST3GAL1, PSMD6, TST, NUDT12, SCCPDH, RPL37, EIF2S3, LETMD1, LAMP2, UGT1A1, FADS1, ARRB2, DIABLO, ATIC, NAT2, OAT, COQ10B, GHR, AGXT, CLIC5, REEP6, COX4I1, CLEC4E, DEPTOR, MAL, GAMT, ACADM, LCN15, MRPL3, SLC30A5, HLA-B, AIFM1, ATP5MGL, CRELD2, CALM2, SLC25A31, NUSAP1, PAH, TRAPPC3L, TMED1, AASDHPPT, ARF4, EIF3D, ENPP5, SLC25A19, SLC25A40, PDIA6, SDF4, UBC, MMP13, SPR, EIF3M, CSTF2, TXNDC17, MCL1, GOPC, GCK, ALDOB, MPC2, MT-ATP6, CTSD, C1QBP, PRODH2, DHRS11, G6PC2, ADGRB1, GPT2, PFN3, CERS2, GSTO2, PCSK5, HARBI1, AGT, BHMT2, ZRANB2, CTPS2, COPE, PGAM4, COL1A2, BLMH, GCHFR, CTSK, SLCO1A2, H1-10, HLA-DRB1, DECR1, KRIT1, HPN, TECR, HLA-DOA, TMEM14B, CIB2, MID1, ABCC11, MTX2, NIT2, PLPBP, LCAT, KRTCAP2, NPM2, ARG2, RCN1, HOGA1, DHRS1, MGAT2, EMB, PLPP1, MTTP, FAM50B, DERL1, RRBP1, VMP1, ARRDC1, CALR, ERMAP, ABHD18, DIO1, TMEM86A, HABP2, SLC2A2, FEN1, HSPA2, IDH3A, RSRC1, UGT2B17, AGL, CIDEA, GNG10, SELENOS, LRRC47, SEC24D, ATP5PF, DDRGK1, AKR1C1, PCMT1, NARS1, EDIL3, QSOX1, GSTA1, STMN3, C4A, TPD52L1, BCO1, RPE, CYP27A1, SERINC1, PSMB7, HTRA1, SLC35D1, BTBD17, NMRK1, MT-ND1, NFKBIA, NDFIP1, ATP1A1, EEF1B2, HM13, REEP1, PYGL, TAAR6, ALLC, TTC38, CEBPG, DPM2, CTSB, KTN1, ADAMTS13, TM4SF1, AMBP, SNX30, PCBD2, CHI3L2, HACD1, HAO1, NUCLEOLIN, CORO1B, MS4A4A, GP5, ZCCHC13, ABCG5, EIF4EBP2, LPA, LGR5, TMEM9, RANBP1, AADACL4, TUBA1C, PIN1, PYCR2, SLC29A4, GOLT1A, HMOX1, STT3B, RPL9, EIF3A, ANGPTL1, HNRNPLL, SNRNP27, BLVRB, HPD, MAP1LC3B2, F2RL1, NAP1L1, ATP1B1, ACY3, BAK1, NDUFA10, JUNB, GPAT4, LIPF, CAPZA2, RTCA, ALAD, MINPP1, EIF3C, LARP6, RPLP2, NSFL1C, CDY1B, CPA5, PGLYRP1, GAR1, CYP4A11, APOA4, C3, ATP5MC2, CNPY1, ZC3H15, MGST3, NFATC2IP, TMED2, BLCAP, ANXA2, COBLL1, CIAO2A, FBXO17, CFHR5, PCOLCE2, TMEM205, DHCR7, PLAC8, SLC31A1, TMEM50A, RAD23A, SLC27A1, FKBP4, PAIP2, SURF1, ETV5, CDH13, PGRMC2, SARAF, FXYD3, CD59, FAXDC2, TCP1, TSPO2, F7, OLAH, SERPINA1, ERP44, SLC16A10, CRIM1, SELE, MT-CO2, ABCA1, TMEM106A, HSF1, C1QL1, PHOSPHO1, EIF2S2, AQP11, UBE2D4, ME1, CYB5R1, FBXO9, SRSF1, IGFALS, PGK1, CYCS, ACSS2, EIF3F, NAA10, NR2F1, OPN3, FGF23, AMT, SEC61B, ATOX1, TMEM97, RPS4X, HPGD, SUCLA2, HNF1B, SEC22A, VLDLR, SPPL3, HIF1A, ATP6AP2, CFHR2, LRRC57, SRR

Column: 12864_2013_5535_MOESM2_ESM.xlsx-B_Norm_O2_50_reads_sorted-Blast_Hit_Gene_Name
Genes (642): EVA1C, ADAM17, AMY2B, SSR2, TRAPPC3L, C4A, YWHAB, GOLT1A, AKR1C1, MRPL24, HARS2, ZNF430, ZC3H15, MGAT2, ZCCHC13, JUNB, PCSK6, EIF3L, PEMT, TIMP3, BLCAP, PRG4, PMM2, EEF1D, RANBP1, IGFBP1, MTARC1, PHOSPHO1, TSPO2, TMEM205, SYAP1, AKR1B15, CYB5R1, TMEM14B, PLAAT1, ABHD12B, SLC30A5, LDLR, PYGL, CALR, DDTL, C5, TPK1, MT-ND1, NUCB2, PSMA1, MT-CO2, ACTR6, ALAD, PTPRE, BTN3A3, HNF1B, TSPAN1, SLC31A1, NCOA4, OXCT1, MINPP1, PRODH2, BCO1, F2RL1, ZFAND5, COPS6, SNTA1, FABP1, C1QL4, SLC25A20, RNF121, P2RX1, AQP7, CCND2, MCM6, EDIL3, LCN15, UGP2, UPB1, SHMT1, PGK1, KDELR1, MS4A12, PPT1, PRDX1, GCHFR, ATOX1, EMB, MRPL51, COMTD1, ATP5MC2, CFHR5, PPP2CB, DEPTOR, BNIP3L, HPN, PROS1, TMEM97, EIF4E2, CD5L, F10, PDIA6, LIPH, RPL4, MYL6B, AGXT, TAT, C1QBP, ABCG5, PRTFDC1, MID1, IDI2, C4B, HMOX1, SLC37A4, HLA-DRB1, PPDPF, SULT1A4, NAA10, RPE, IGF1, AWAT1, CYP46A1, HSPBP1, NARS1, METAP2, TCP1, ACY3, GCK, FABP9, HDLBP, KLF10, CLIC5, CDO1, CYP3A5, LRRC1, CBR1, EIF5, CYCS, PLPBP, EIF3G, EIF6, CLEC10A, COX4I1, CYP27A1, AKR1A1, HSF1, ZBED8, MAGEL2, CREB3, GPD1L, HBB, RXRA, EIF2S3, SLC27A1, SLCO1A2, PSMC4, PSMD12, ITLN1, C1S, PSMD7, SRSF1, MMP13, SERPINA10, SDCBP, SND1, GSTT2, GLT8D2, TRAPPC5, LGR5, GZMK, FEN1, DECR1, KYNU, MTTP, CORO1B, ETNK1, CEBPG, VDAC3, NR2C2, DHRS11, AACS, MYL5, TXNIP, EEF1B2, CIAO1, MMP10, MIEN1, AMT, DPY19L1, APEX2, HLA-DPA1, HAO1, SEC61A2, DLL3, TOMM22, RPS27, TMEM106A, GNMT, SNRNP27, FBXO17, ODAD2, SLC16A10, DIABLO, FAM110A, ABHD18, VPS29, AADACL4, DDRGK1, ACBD7, MACROD2, SIAE, CDK2AP1, GART, PACSIN1, PRF1, SUCLA2, NDFIP1, FRK, RPL9, MIOX, XBP1, AASDHPPT, EIF3F, RTCA, VMP1, FBLL1, HSPA5, AUH, PPP1CC, PYCR2, PNPO, TMEM50A, TMEM229B, TMEM254, C2, SERPINB1, TOE1, RPL7A, SOD2, CD74, CLDN1, VCP, EIF3H, CTSD, RPSA, TSPY2, EIF3A, TMEM147, HSD17B13, CPO, ADGRB1, KRTCAP2, DERL1, TM4SF1, MT-ND2, ADIPOQ, ACMSD, UGT2B17, ENPP5, IGSF5, MMP19, PSMD5, SLCO1C1, MS4A15, GRPEL1, CIAO2A, AGT, RNF25, EIF3E, TRNAU1AP, BRK1, SLC25A19, CAPZA2, NSFL1C, EEF2, LCAT, AHCY, GPAT4, HAL, MSMB, CST2, DNAJC14, CFHR2, PCBD2, HINT2, SCP2D1, PGLYRP1, PA2G4, ARF6, SLC25A31, PSMB11, MT-ND5, ATIC, EIF3M, PUF60, CHAD, ALCAM, PON2, CYP4A11, CDC50A, MPC2, NAT2, PSME1, SQSTM1, ACOX2, MTCH1, NUCLEOLIN, SKIC8, LGALS12, RPLP0, ACADS, CTSB, ELOVL1, CCT8, NAMPT, FKBP3, EIF2S2, RPLP2, PSMD4, KHK, DNAJC3, PAK1IP1, CD302, PGPEP1, ITIH3, SPR, ATP6AP2, DHRS9, NACA, MRPL23, FBXO9, FXYD3, TAAR6, ALDOA, SARAF, TUBA1C, ATP5PO, RPL7, KCNAB1, F7, ABHD14B, PFN3, QSOX1, QDPR, NDUFA10, UPP1, LCP2, HNRNPLL, HLA-A, CHAC2, WARS1, PLAC8, BHMT2, CGNL1, GLO1, PAFAH2, COQ9, H1-10, CDA, HMGB2, HABP4, DDO, RRBP1, CSTF2, CALCOCO2, LDHB, SSR3, RERG, CRIM1, CD82, ADAMTS13, PDCL3, C1QL3, TDO2, APBA3, HHIPL2, PPIC, INHBC, PLA2G12A, FAHD2A, ATRAID, GPT2, HSDL2, CYP4F2, CP, PHYHD1, AMBP, CLTA, DDIT4, HOGA1, TALDO1, GCAT, FAXDC2, MGST3, COQ10B, C6orf89, TMED2, CAPN1, CRP, HNRNPA0, CRMP1, RSRC1, RPS6, NTN3, SERPINA1, MT-ATP6, FGF23, FADS1, SRD5A2, PDYN, BRD3, HABP2, SELENOF, SRGN, RGN, RAD23A, CLEC4E, VNN1, LRRC40, SLC25A40, GCH1, BTBD17, CNPY1, MYDGF, OPN3, GOPC, CAV2, CDY1B, TIMM17A, SORD, HSPA2, ADH5, CIDEA, IFIT1B, KRT12, A1CF, ANGPTL1, CYP2U1, SMN1, VAMP1, ALG5, ARRB2, GAPDHS, RPL15, SURF1, NMRK1, SMOC1, ALDH3A2, CALM1, MS4A1, ARRDC1, FBLN7, SERINC1, UCP2, MRPL3, ACAD8, ETF1, CTPS2, EIF3I, ETFRF1, OLAH, XIRP2, ME1, TAF10, AGXT2, AIFM1, AASS, SAT1, TSPAN16, FLRT3, PFDN6, DIRAS2, GSTA4, ST3GAL1, SLC51A, MS4A8, CNBP, MRC1, EEF1G, VPS37A, HM13, SERPINB10, BKGD, PPIF, GDI1, PDGFRA, EPHX1, NPM2, ANXA2, CRELD2, TPT1, TTC38, ATP6V0E2, EIF3D, ETV5, MAL, EMC2, CAMK1D, GSTO2, PPIE, ERP44, PAH, CDC37, AGPAT3, HAO2, TKTL2, PGBD1, TST, RTCB, IVD, NDRG1, CXCL14, DIO3, GP5, GLOD4, LPA, NFIL3, RBP7, CYP2R1, ERMAP, ATP1A1, TSPAN9, RTN2, PSMB10, PDIA3, FAM162B, TMEM86A, HSP90AA1, PCYT1B, ZP3, RAC2, SSU72, SOST, CERS2, ATP6V0C, APOA4, APOE, ENO3, HPGD, GLA, ATP5PF, HTRA2, FABP2, REG1B, GIMAP1, SCARB1, BAK1, NAP1L1, REEP6, RPS3A, GPX4, COPE, CAPZB, CD59, LIMA1, PROC, PGAM4, CSNK2A2, BAMBI, C1QL1, CAPNS1, DHRS1, IGFALS, HNMT, RPS4X, PHYH, C3, HSP90B1, ALDOB, GAD1, TRARG1, MRPS24, MRPS18B, NIPSNAP2, CES2, CDCP2, F11, MS4A4A, LYG1, TXNL1, ELOVL6, NDUFB10, GAR1, RAP1B, MXRA8, ACOT1, CHCHD10, G6PC2, TXNDC17, HYOU1, ANKRD9, TPMT, NFKBIA, LRMDA, CPE, SURF4, COX7A2, ANGPT2, CHCHD3, CBR4, ATP1B1, CD209, MDH2, NIFK, CTSK, ETFA, SPCS3, PKIA, BCCIP, RIDA, TGFBI, UNC93A, OAT, RCN1, SLC2A11, UGT1A1, HNF1A, EMC10, ERRFI1, ELMOD2, GAMT, SDF4, CMC1, WBP2, RTN1, DCUN1D1, ATP5F1B, PRDX6, OPTN, PRSS8, PGRMC2, TOB1, SCHIP1, G0S2, PPFIA1, C4BPB, CKB, GPX5, DAPK2, LMAN2, ANXA11, BLVRB, FBP2, TMEM9, SDHD
